Paper: PMC3489976
Gene lists read by software from the paper's tables and supplementary files (Rummagene). Names were converted to human gene symbols, whatever the organism studied; row order is not kept.

Column: v1.xml-Table_2-Gene
Genes (21): AMT ANK1 ANKRD55 BCAR1 DNLZ ELP1 ERAP2 FAM13A GLS2 HIP1 KL KLHL42 MAP3K19 P2RX2 PEPD RREB1 TET2 TLE1 TOP1 WARS1 ZMIZ1
